Gene lists read by software from the paper's tables and supplementary files (Rummagene). Names were converted to human gene symbols, whatever the organism studied; row order is not kept.

Genes (7): CASP8, CDH1, ESR1, ETV6, FOXA1, GATA3, NTRK3
Column: 11658_2019_Article_162.nxml--Gene_symbol
Caption: downregulation by 32-fold and 26-fold, respectively, in tumor tissues compared to normal tissues (Table **5**)  Downregulated genes in breast cancer tissueDLK1CA4LPPR1GPR144CD300LGHPSE2SLC13A2HS3ST4PIGRCNTFRBTNL9CDH12GNA11GPIHBP1

Genes (14): ADGRD2, BTNL9, CA4, CD300LG, CDH12, CNTFR, DLK1, GNA11, GPIHBP1, HPSE2, HS3ST4, PIGR, PLPPR1, SLC13A2
Column: 11658_2019_Article_162.nxml--Gene_name

Genes (176): ADAMTS5, ADGRD2, AIF1L, AKAP19, ALDH1A2, ALDH3A1, ALKAL2, ANKRD35, APCDD1L, AQP5, AQP6, ARHGAP20, ARL4A, ATOH8, AVPR2, B3GNT3, BBOX1, BEND7, BMP5, BRINP1, BTNL9, C10orf90, C1QL2, CA4, CA6, CACHD1, CAPN6, CBX7, CCDC188, CCDC8, CD164L2, CD300LG, CLDN19, CLDN5, CLDN8, CLXN, CNTFR, CNTNAP3, CNTNAP3B, COL23A1, COL28A1, CPAMD8, CRTAC1, CRYAB, CSRNP3, CTF1, CXCL2, CYP39A1, DACT2, DLK1, DMD, DRD2, ECRG4, EDN3, EFNB3, EGFR, EIF3L, ELF5, EMILIN3, ENPP2, ENTREP1, EPHB1, ETV3L, EYA2, FAM13C, FAM181B, FAM3B, FAM3D, FOLH1, FOLR1, FUT6, GABRE, GABRP, GNG7, GRAMD2A, GRAMD2B, GRIA4, HAP1, HIF3A, HLF, HOXA3, HOXA5, HOXA6, HOXA7, HPSE2, HS3ST4, ID4, IL11RA, IRX1, JPH2, KANK3, KCNB1, KCNJ16, KCNS1, KCTD14, KIT, KLF5, KLHL13, KLHL29, KRT15, KY, LAMB3, LGI4, LYNX1, MAML2, MAPK4, MATN2, MELTF, MME, MYBPC1, NCAM1, NCMAP, NDRG2, NR3C2, NRG2, NTF4, NYAP1, OLFM4, P3H2, PAK3, PDE1C, PDE2A, PDE9A, PELI2, PIGR, PIK3C2G, PLPPR1, PM20D2, POU3F3, PROM1, PRRG3, PRSS12, PRSS16, RASGEF1C, RBM20, RERGL, ROBO3, ROPN1, ROPN1B, S100B, SAMD5, SCARA5, SCN2B, SEMA6D, SFRP1, SLC13A2, SLC16A11, SLC17A7, SLC25A27, SLC7A3, SLITRK5, SMIM10L2A, SMIM10L2B, SNORC, SOX10, SOX8, STAC2, SYN2, SYNM, TACR1, TESC, TF, TGFBR3, TGM5, TMEM213, TMEM220, TMPRSS2, TTYH1, UGT8, VEGFD, VGLL1, VPS51, WDR86, WIF1, WNT6, WSCD2
Column: 11658_2019_162_MOESM4_ESM.xlsx-Sheet1-ID
Caption: pattern than an upregulated one. A total of 201 DEGs were downregulated (Additional file **4**)  Table S4. The 201 downregulated genes in breast cancer tissues. (XLSX 43 kb)

Genes (175): ADAMTS5, ADGRD2, AIF1L, AKAP19, ALDH1A2, ALDH3A1, ALKAL2, ANKRD35, APCDD1L, AQP5, AQP6, ARHGAP20, ARL4A, ATOH8, AVPR2, B3GNT3, BBOX1, BEND7, BMP5, BRINP1, BTNL9, C10orf90, C1QL2, CA4, CA6, CACHD1, CAPN6, CBX7, CCDC8, CD164L2, CD300LG, CLDN19, CLDN5, CLDN8, CLXN, CNTFR, CNTNAP3, CNTNAP3B, COL23A1, COL28A1, CPAMD8, CRTAC1, CRYAB, CSRNP3, CTF1, CXCL2, CYP39A1, DACT2, DLK1, DMD, DRD2, ECRG4, EDN3, EFNB3, EGFR, EIF3L, ELF5, EMILIN3, ENPP2, ENTREP1, EPHB1, ETV3L, EYA2, FAM13C, FAM181B, FAM3B, FAM3D, FOLH1, FOLR1, FUT6, GABRE, GABRP, GNG7, GPIHBP1, GRAMD2A, GRAMD2B, GRIA4, HAP1, HIF3A, HLF, HOXA3, HOXA5, HOXA6, HOXA7, HPSE2, HS3ST4, ID4, IL11RA, IRX1, JPH2, KANK3, KCNB1, KCNJ16, KCNS1, KCTD14, KIT, KLF5, KLHL13, KLHL29, KRT15, KY, LAMB3, LGI4, LYNX1, MAML2, MAPK4, MATN2, MELTF, MME, MYBPC1, NCAM1, NCMAP, NDRG2, NR3C2, NRG2, NTF4, NYAP1, OLFM4, P3H2, PAK3, PDE1C, PDE2A, PDE9A, PELI2, PIGR, PIK3C2G, PLPPR1, PM20D2, POU3F3, PROM1, PRRG3, PRSS12, PRSS16, RASGEF1C, RBM20, RERGL, ROBO3, ROPN1, ROPN1B, S100B, SAMD5, SCARA5, SCN2B, SEMA6D, SFRP1, SLC13A2, SLC16A11, SLC17A7, SLC25A27, SLC6A14, SLC7A3, SLITRK5, SNORC, SOX10, SOX8, STAC2, SYN2, SYNM, TACR1, TESC, TF, TGFBR3, TGM5, TMEM213, TMEM220, TMPRSS2, TTYH1, UGT8, VEGFD, VGLL1, VPS51, WDR86, WIF1, WNT6, WSCD2
Column: 11658_2019_162_MOESM4_ESM.xlsx-Sheet1-GeneName
Caption: pattern than an upregulated one. A total of 201 DEGs were downregulated (Additional file **4**)  Table S4. The 201 downregulated genes in breast cancer tissues. (XLSX 43 kb)

Genes (12): BUB1B, CCNB1, CDC20, COL10A1, CYCS, EEF1A2, KPNA2, PTTG1, TSPAN1, TSPAN13, TSPAN15, TTK
Column: 11658_2019_162_MOESM1_ESM.xlsx-Sheet1-gene_name
Caption: breast cancer tissue and adjacent normal tissue used for the transcriptome sequencing. The following **1**  Table S1. primers. Primers for all the differentially expressed genes for quantitative real time PCR analysis. (XLSX 11 kb)

Genes (11): BTNL9, CA4, CD300LG, CST2, ELF5, GJB2, NUF2, ORC6, PIGR, STAC2, UBE2T
Column: 11658_2019_162_MOESM1_ESM.xlsx-Sheet1-gene_name_1

Genes (45): AGR3, ANLN, ASPM, CCN4, CDK1, CENPF, CEP55, CLEC5A, COL10A1, CRACD, CST2, CTHRC1, DRP2, DTL, EEF1A2, FAM111B, FN1, GJB2, GPR137C, H1-2, H2AC13, H2BC5, HJURP, INHBA, IQGAP3, KIF20A, LEF1, MATN3, MELK, MMP11, NEK2, NME1, NUF2, NUSAP1, PKMYT1, RAB31, SCD, SERPINE1, SKA1, TNNT1, TOP2A, TPX2, UBE2C, UBE2T, VMP1
Column: 11658_2019_162_MOESM3_ESM.xlsx-Sheet1-Gene_ID
Caption: Of all the DEGs, 51 were upregulated in breast cancer tissues (Additional file **3**)  Table S3. The 51 upregulated genes in breast cancer tissues. (XLSX 18 kb)

Genes (49): AGR3, ANLN, ASPM, CCN4, CDK1, CENPF, CEP55, CLEC5A, COL10A1, CRACD, CST2, CTHRC1, DRP2, DTL, EEF1A2, FAM111B, FN1, GJB2, GPR137C, H1-2, H2AC13, H2BC5, H2BC9, H3C10, H4C5, HJURP, INHBA, IQGAP3, KIF20A, LEF1, MATN3, MELK, MMP11, NEK2, NME1, NUF2, NUSAP1, PKMYT1, RAB31, SCD, SERPINE1, SKA1, TNNT1, TOP2A, TPX2, UBE2C, UBE2T, UHRF1, VMP1
Column: 11658_2019_162_MOESM3_ESM.xlsx-Sheet1-GeneName
Caption: Of all the DEGs, 51 were upregulated in breast cancer tissues (Additional file **3**)  Table S3. The 51 upregulated genes in breast cancer tissues. (XLSX 18 kb)

Genes (101): ABL2, ALK, ARHGAP26, BCL11A, BCL6, BRIP1, BUB1B, CASP8, CBFB, CCNE1, CDC73, CDH1, CDH11, CEBPA, CIC, CLTC, COL1A1, COX6C, DNAJB1, EBF1, EGFR, ERG, ESR1, ETV5, ETV6, EZH2, EZR, FANCA, FAT4, FGFR2, FLT3, FLT4, FOXA1, FOXO1, FOXO4, GATA3, GNA11, GPC3, H3-3A, HEY1, HLF, HNF1A, HOXA13, HOXA9, HOXC11, HOXC13, IDH2, JUN, KIF5B, KIT, KLF4, KNL1, LEF1, LHFPL6, LIFR, LMO2, LRIG3, MAML2, MET, MNX1, MSI2, MYC, MYH11, NBN, NDRG1, NFIB, NRG1, NSD2, NTRK3, PAX7, PDGFRA, PER1, PHF6, POU5F1, PRDM16, PTPRB, RAP1GDS1, RECQL4, RMI2, RPL5, RSPO3, RUNX1T1, SDHC, SLC34A2, SMO, STAT5B, STIL, TAL1, TCF7L2, TFG, TFRC, TGFBR2, TMPRSS2, TOP1, TPM3, TTL, USP6, WIF1, WT1, ZBTB16, ZNF521
Column: 11658_2019_162_MOESM2_ESM.xlsx-Sheet1-GeneName; 11658_2019_162_MOESM2_ESM.xlsx-Sheet1-GeneName_1
Caption: total, 93 different previously reported cancer-related genes were annotated in this study (Additional file **2**)  Table S2. Tumor type-related genes. (XLSX 42 kb)

Paper: PMC6554968
